Paper: PMC13535238
Source: Rummagene, which extracts columns of genes from supplementary tables. Genes are given as human symbols even where the study used another organism, and not in the table's order.

Column: pnas.2605741123.sapp.pdf-13-Antibody_Target
Genes (10): GAPDH YBX3 NFKB1 AXL YBX1 STAT1 STAT3 GTF3A POLR3F MAVS

Column: pnas.2605741123.sd01.xlsx-HALLMARK_EPITHELIAL_MESENCHYMAL-SYMBOL
Genes (190): BASP1 FMOD SGCG COL8A2 LRRC15 GPC1 EMP3 FSTL3 DKK1 ITGA2 FSTL1 IL6 DAB2 MFAP5 FBN1 CALD1 LAMA3 APLP1 BDNF SAT1 DCN IGFBP2 SNTB1 MSX1 ITGB5 DPYSL3 COL4A1 CAPG TNFRSF12A LAMA2 QSOX1 COMP POSTN SGCB GPX7 HTRA1 EFEMP2 PLAUR VEGFC CADM1 MMP1 RHOB IGFBP3 GJA1 WNT5A SPARC MMP3 SNAI2 PMP22 DST LOXL1 JUN PPIB PTHLH MMP14 COL6A3 COL4A2 PFN2 SDC4 TPM2 GEM LRP1 IGFBP4 TGFBI ITGAV IL32 TGFB1 TPM4 GADD45A P3H1 IL15 MCM7 MXRA5 SERPINE1 SLC6A8 PRRX1 ID2 ELN ENO2 TGFBR3 COL3A1 EDIL3 LOXL2 PLOD1 FBLN1 COL11A1 GADD45B FAS LAMC2 SLIT3 FLNA CTHRC1 ACTA2 SERPINH1 THBS2 CCN2 COL5A2 LAMA1 BMP1 COL7A1 SCG2 LUM COL12A1 CALU FZD8 TIMP3 PMEPA1 VEGFA NID2 FERMT2 PRSS2 COPA AREG MYLK ITGA5 CXCL1 VCAN COL1A1 CXCL8 BGN ECM2 SFRP4 ADAM12 ITGB1 TAGLN PCOLCE2 MATN3 CDH2 TIMP1 COLGALT1 CCN1 CXCL12 ANPEP SLIT2 FOXC2 TFPI2 COL5A3 NNMT VIM COL16A1 SFRP1 CXCL6 PTX3 CRLF1 FAP PDLIM4 MATN2 NT5E SERPINE2 PDGFRB INHBA WIPF1 GLIPR1 FBLN2 SPOCK1 MMP2 SGCD ITGB3 LGALS1 FUCA1 THY1 OXTR NTM THBS1 PLOD3 VCAM1 GAS1 TNFAIP3 SPP1 SDC1 TNFRSF11B TGM2 LOX MAGEE1 ABI3BP PCOLCE RGS4 LAMC1 CDH6 MYL9 MGP CDH11 CAP2 COL1A2 ECM1 MEST CD44 GREM1 FN1 NOTCH2

Column: pnas.2605741123.sd01.xlsx-HALLMARK_COAGULATION-SYMBOL
Genes (131): MBL2 SIRT2 PLAT WDR1 CFI TF SPARC MMP1 HRG MMP3 MMP7 SERPING1 MAFF THBD MMP11 COMP CFD PDGFB SH2B2 LRP1 ADAM9 GP1BA SERPINA1 A2M CFH MMP8 PEF1 PROS1 DUSP6 PLEK F12 CLU USP11 ANXA1 PF4 GNB2 F9 F2RL2 DCT CAPN2 S100A1 PROC CTSK F3 C9 APOC1 OLR1 F10 MMP2 ARF4 C8A PREP CTSE LEFTY2 FURIN PECAM1 APOA1 F2 THBS1 P2RY1 GSN S100A13 ITGB3 CTSH LGMN CRIP2 CPN1 MMP9 FGG APOC3 C1S MMP15 RGN TMPRSS6 C8B ITGA2 ITIH1 APOC2 PLAU CTSO GNG12 TIMP1 MASP2 LTA4H CTSB PROZ CPQ C2 FBN1 CSRP1 FN1 BMP1 CASP9 HMGCS2 KLK8 MMP10 MMP14 DUSP14 ANG C1QA ACOX2 F8 CTSV CAPN5 HNF4A MSRB2 MEP1A CFB CD9 TIMP3 F11 GP9 DPP4 CPB2 TFPI2 RAPGEF3 ISCU PRSS23 RABIF SERPINC1 C8G C1R VWF SERPINE1 SERPINB2 HTRA1 GDA C3 F13B MST1 HPN

Column: pnas.2605741123.sd01.xlsx-HALLMARK_IL6_JAK_STAT3_SIGNALIN-SYMBOL
Genes (86): PTPN1 IL18R1 JUN IL1R2 IL6ST TLR2 IL17RA SOCS3 PIK3R5 ITGA4 PF4 IL1B SOCS1 IL2RG IL7 STAM2 TNF PDGFC MAP3K8 IFNGR2 IL2RA IL12RB1 CXCL11 IL9R IL15RA PTPN11 CCL7 EBI3 TNFRSF1B LEPR IRF9 CNTFR PIM1 CD36 CSF2 DNTT GRB2 CD44 CSF1 TGFB1 A2M STAT2 CD14 CSF3R HMOX1 IL13RA1 CXCL1 IL17RB IL3RA ACVR1B MYD88 TNFRSF21 TNFRSF1A REG1A CSF2RA CXCL10 CXCL13 PTPN2 HAX1 CBL ACVRL1 TYK2 CXCL3 IL10RB STAT3 IFNGR1 CSF2RB IL6 CD38 OSMR CRLF2 CXCL9 IL4R IRF1 LTBR INHBE TNFRSF12A STAT1 CCR1 IL1R1 CD9 PLA2G2A ITGB3 FAS BAK1 LTB

Column: pnas.2605741123.sd01.xlsx-HALLMARK_TNFA_SIGNALING_VIA_NFK-SYMBOL
Genes (194): MARCKS PFKFB3 FOSL2 DRAM1 LIF NFE2L2 RCAN1 CXCL3 ZBTB10 KLF10 RELA FOS KYNU CCL4 BIRC2 NFIL3 PLK2 PDE4B NAMPT PDLIM5 IRF1 CD83 EGR3 IL1A IL6 EGR2 BCL6 CEBPD TNFSF9 RHOB PTX3 LDLR BMP2 MSC DUSP5 EHD1 JUNB NR4A3 CD80 ICAM1 TAP1 MCL1 GPR183 CXCL1 BTG1 FUT4 PTGER4 SPHK1 YRDC TLR2 REL PLPP3 CDKN1A NFAT5 PANX1 EIF1 PER1 CEBPB PLEK IFNGR2 B4GALT1 SIK1 BCL3 CXCL10 IL1B CCL2 GFPT2 BHLHE40 DUSP1 EGR1 CSF2 SERPINB2 NFKB1 IFIT2 EFNA1 CCNL1 TNFAIP6 EDN1 CLCF1 TNFAIP3 DUSP2 TNIP2 MXD1 IER5 PTGS2 DNAJB4 CFLAR ZC3H12A LAMB3 FOSL1 CXCL11 JAG1 IRS2 DENND5A NINJ1 SOCS3 TUBB2A SERPINB8 KLF9 INHBA KLF2 CCL5 TRIB1 TSC22D1 F3 SQSTM1 RIGI SERPINE1 KLF4 CCN1 TRIP10 IER2 IER3 TNF GADD45B IL7R ZFP36 SNN CD44 NR4A1 IL6ST GCH1 PMEPA1 IL15RA NFKBIA MAP2K3 CD69 CXCL6 STAT5A FJX1 TNIP1 MAFF NFKBIE ID2 LITAF TANK IL18 KLF6 FOSB ABCA1 TIPARP TGIF1 PLAU CCRL2 ICOSLG BTG3 IL23A KDM6B TNFRSF9 SAT1 AREG ETS2 TNFAIP2 RNF19B SDC4 SLC2A3 TRAF1 JUN GADD45A OLR1 SPSB1 CCND1 CCL20 SLC2A6 NR4A2 BIRC3 RELB ACKR3 PLAUR RIPK2 CXCL2 G0S2 VEGFA BCL2A1 B4GALT5 SLC16A6 DUSP4 IL12B NFKB2 HBEGF IFIH1 PHLDA2 PNRC1 BTG2 SGK1 MAP3K8 HES1 CSF1 ATF3 SMAD3 TNFAIP8 F2RL1 GEM PTPRE

Column: pnas.2605741123.sd01.xlsx-HALLMARK_INFLAMMATORY_RESPONSE-SYMBOL
Genes (196): CMKLR1 DCBLD2 HAS2 IL15 IRF7 CCL17 SLC31A2 ICAM1 RHOG GABBR1 TIMP1 CD48 IRAK2 NFKBIA PROK2 SELENOS TLR1 AXL LCP2 CXCL10 TLR3 CD82 RELA TNFSF15 PLAUR NOD2 IL1R1 SRI GNAI3 CCR7 CCL7 RASGRP1 TNFSF9 GPR183 OSM LDLR OPRK1 APLNR PTAFR VIP RTP4 CCL2 ADGRE1 SCARF1 CD40 LAMP3 EREG ITGA5 ACVR2A EIF2AK2 CSF3 SCN1B AHR CCRL2 ICAM4 SLAMF1 AQP9 KLF6 ACVR1B CD55 GP1BA NMI SLC7A2 EBI3 HRH1 IL15RA RIPK2 FFAR2 STAB1 IL12B CXCR6 HIF1A LYN PTGER2 SLC7A1 BTG2 GPC3 ADRM1 MET IFITM1 RAF1 IL7R CDKN1A IFNGR2 PTGER4 CX3CL1 P2RX4 PCDH7 SPHK1 LCK MEP1A ITGB8 PIK3R5 TPBG IL2RB ABCA1 SELE PDE4B RGS1 NMUR1 IL4R IL18 CCL22 C5AR1 PTGIR SLC1A2 SLC4A4 TNFSF10 TNFRSF1B LTA CALCRL P2RY2 HBEGF ATP2C1 OSMR CCL20 EMP3 GPR132 ADORA2B CSF1 ATP2A2 P2RX7 CSF3R CCL24 IL6 FZD5 HPN IRF1 MSR1 KIF1B GCH1 NAMPT IL18R1 SEMA4D PTPRE KCNJ2 TLR2 TAPBP ABI1 IL18RAP ITGB3 IL1B ROS1 C3AR1 CXCL8 CHST2 CD69 IL10RA KCNA3 MXD1 ADM NFKB1 MARCO OLR1 SGMS2 KCNMB2 CCL5 SLC31A1 IL10 LIF MMP14 CXCL11 BDKRB1 CXCL6 GNA15 PSEN1 EDN1 IL1A PDPN CLEC5A BST2 CD70 CXCL9 CYBB RGS16 SERPINE1 LPAR1 TACR1 F3 SELL TNFAIP6 CD14 MEFV LY6E NPFFR2 SLC11A2 BEST1 ICOSLG NLRP3 NDP TNFRSF9 INHBA FPR1 TACR3 RNF144B SLC28A2

Column: pnas.2605741123.sd02.xlsx-HALLMARK_EPITHELIAL_MESENCHYMAL-SYMBOL
Genes (76): ACTA2 ITGB3 EFEMP2 GLIPR1 TNFAIP3 QSOX1 JUN COPA VEGFA PVR TPM2 MEST PCOLCE COL6A3 LAMC1 SLC6A8 ID2 TPM1 TGM2 COL5A1 COL4A1 FLNA PCOLCE2 IGFBP4 SAT1 LRP1 SPP1 SERPINE1 PLOD1 FAS CALU IL15 BMP1 TPM4 MAGEE1 PPIB PLOD3 NT5E IL6 ECM1 COLGALT1 CDH6 NOTCH2 FUCA1 ITGB1 TAGLN GADD45B ITGA2 OXTR PFN2 WIPF1 RHOB TIMP1 ITGAV VIM FBN1 EMP3 FSTL1 COMP P3H1 PLAUR GEM ITGA5 CRLF1 GADD45A MYLK COL5A3 FGF2 COL4A2 MCM7 LGALS1 CD44 TGFB1 VCAN CAPG SGCB

Column: pnas.2605741123.sd02.xlsx-HALLMARK_REACTIVE_OXYGEN_SPECIE-SYMBOL
Genes (44): ERCC2 SOD2 MBP GSR CAT TXN TXNRD1 STK25 ABCC1 MSRA PDLIM1 PRDX6 GLRX FTL TXNRD2 EGLN2 MPO GPX3 HMOX2 IPCEF1 NDUFS2 PFKP JUNB PTPA GPX4 FES SRXN1 NQO1 PRDX4 NDUFB4 GCLM SBNO2 SOD1 PRDX1 ATOX1 LAMTOR5 OXSR1 SCAF4 SELENOS GCLC PRDX2 G6PD NDUFA6 CDKN2D

Column: pnas.2605741123.sd02.xlsx-HALLMARK_COMPLEMENT-SYMBOL
Genes (129): LGMN PIM1 C1R LTA4H CLU AKAP10 LGALS3 CR1 LTF TNFAIP3 SH2B3 GNG2 CTSB PLSCR1 GNB4 USP15 RABIF LCP2 PPP4C S100A9 PSMB9 PDP1 CASP7 FCER1G CALM3 CTSC GRB2 CBLB CASP9 ITGAM C2 MSRB1 CTSO PPP2CB GNAI2 SIRT6 RBSN ADAM9 F10 C3 PLA2G4A USP8 CASP1 OLR1 GNB2 TIMP1 TMPRSS6 LAP3 CDK5R1 GPD2 SRC CDA FDX1 DGKG SERPINE1 PSEN1 FYN HSPA5 KLK1 LRP1 ZEB1 S100A13 C1S CTSS USP14 GNAI3 ITIH1 LIPA PREP RAF1 PLEK RNF4 CSRP1 ACTN2 PRKCD PRCP GP1BA BRPF3 CP CTSD DYRK2 CD46 PIK3CA PFN1 IRF2 CD55 DOCK10 PIK3CG GP9 COL4A2 CALM1 VCPIP1 CASP3 SERPINC1 IL6 SERPING1 PLAUR LYN GNGT2 ANXA5 F2 USP16 DUSP6 IRF1 LCK ATOX1 RCE1 IRF7 CR2 STX4 RASGRP1 EHD1 PRDM4 MAFF PIK3R5 CEBPB LAMP2 XPNPEP1 F8 F5 PRSS36 KIF2A JAK2 DUSP5 RHOG GMFB WAS CCL5 ME1

Column: pnas.2605741123.sd02.xlsx-HALLMARK_INFLAMMATORY_RESPONSE-SYMBOL
Genes (120): PTGIR ATP2C1 LCP2 IFITM1 SEMA4D HPN NAMPT CSF1 CCL5 SELL IL1A C3AR1 PSEN1 SLC7A1 RHOG SERPINE1 ACVR1B GP1BA LY6E SLC31A1 NOD2 ADORA2B PTPRE PVR IL4R IRF7 IL15 NFKB1 GNA15 GPR183 TLR2 NLRP3 RGS16 GNAI3 CD82 ICOSLG CCR7 HBEGF ICAM1 KLF6 AXL IL1B IL2RB CX3CL1 SLC11A2 SLAMF1 ITGA5 PIK3R5 ITGB3 KIF1B TIMP1 TNFRSF1B SCARF1 RELA CD48 RNF144B LIF LCK BST2 EMP3 IL6 IL10RA CLEC5A TNFRSF9 MXD1 IFNAR1 TAPBP ACVR2A IRAK2 OLR1 ICAM4 KCNA3 SELE IL18RAP NFKBIA BTG2 ABCA1 RTP4 CD69 OSM RIPK2 RAF1 NMI CCL17 PTGER4 CDKN1A RASGRP1 TNFSF9 EIF2AK2 LYN GCH1 AQP9 SELENOS ATP2B1 EBI3 ADGRE1 ABI1 CCRL2 SLC31A2 GABBR1 SRI IL15RA PTAFR FFAR2 LDLR TNFSF10 PLAUR CD55 HIF1A IRF1 LTA IFNGR2 MYC P2RX7 STAB1 CXCL10 HRH1 ADRM1 ATP2A2 P2RX4

Column: pnas.2605741123.sd02.xlsx-HALLMARK_ALLOGRAFT_REJECTION-SYMBOL
Genes (117): ITGAL CCR1 EIF3D NCK1 EIF3A LTB RIPK2 IL16 HLA-DMB NOS2 TRAF2 RPS19 MTIF2 JAK2 IL4 GLMN RPL9 AKT1 IFNGR1 NLRP3 F2R ITGB2 LIF UBE2N ITK CD80 MAP3K7 BRCA1 CAPG PRKCG EIF3J PTPRC SRGN ABI1 LCP2 IL2RA IL1B GBP2 MMP9 HLA-DOA BCL10 HLA-DOB TIMP1 HIF1A ELF4 WAS MRPL3 DEGS1 STAT1 CCND3 ICAM1 TLR2 TNF IFNAR2 CD247 FAS UBE2D1 IL12RB1 HLA-DMA HCLS1 CFP IL2RB RPL3L IL4R IL27RA LY75 PTPN6 IFNGR2 STAB1 TAP1 B2M IL15 SIT1 ACVR2A F2 CD47 LYN NCF4 SOCS1 TGFB1 ACHE RPS9 IL6 IKBKB IL2RG CTSS CCL5 GCNT1 TAPBP IRF7 PSMB10 FLNA TPD52 CSF1 NME1 HLA-A MAP4K1 EIF4G3 DYRK3 CCND2 CD79A CSK LCK EIF5A SOCS5 CCR2 TLR6 C2 IGSF6 ICOSLG FCGR2B GALNT1 ABCE1 IL18RAP CD74 TAP2 SPI1

Column: pnas.2605741123.sd03.xlsx-HALLMARK_TNFA_SIGNALING_VIA_NFK-SYMBOL
Genes (185): G0S2 CCL2 TNFSF9 EGR3 IFIH1 AREG LAMB3 KLF9 CCRL2 INHBA SLC2A3 IER5 NR4A1 BIRC2 PNRC1 SOD2 FOSB IRS2 NFAT5 SPSB1 CEBPB PTGER4 JUN CDKN1A TNFRSF9 MAFF BCL6 IL18 IL6ST TNFAIP6 OLR1 IL7R EIF1 B4GALT5 SQSTM1 TNC PPP1R15A BMP2 F2RL1 BCL3 ETS2 IER3 DENND5A NFE2L2 NR4A2 MYC TANK TUBB2A JUNB DUSP4 SIK1 CCNL1 MARCKS B4GALT1 CXCL3 IL1A SDC4 KLF6 IFNGR2 RHOB FJX1 IL6 CSF2 FOSL2 PTX3 YRDC ATP2B1 PFKFB3 CCL20 MXD1 NR4A3 CD44 EGR2 PTPRE TNIP1 NFIL3 DUSP2 SOCS3 EDN1 PTGS2 KYNU PLAU SAT1 TIPARP SERPINB2 GCH1 SGK1 KLF4 NFKBIA DRAM1 SNN MCL1 ABCA1 PLK2 ICAM1 IL23A PLAUR ZC3H12A EGR1 ZBTB10 RIPK2 LIF NFKBIE PHLDA1 CFLAR BTG1 CD80 CXCL2 GADD45A TRIP10 EFNA1 REL NINJ1 CEBPD KDM6B TGIF1 HES1 TNFAIP8 IER2 FOS CXCL11 GEM FUT4 DUSP1 ICOSLG PDE4B PER1 BHLHE40 RNF19B NAMPT PMEPA1 PANX1 SERPINE1 PLEK LITAF LDLR STAT5A TNFAIP3 IL15RA ATF3 KLF10 DNAJB4 GPR183 BTG2 GFPT2 CD83 KLF2 CXCL10 GADD45B BTG3 RELB HBEGF MAP2K3 SPHK1 FOSL1 ACKR3 DUSP5 IRF1 CSF1 IL1B VEGFA TSC22D1 MAP3K8 RELA SLC16A6 CLCF1 SMAD3 ID2 IFIT2 SERPINB8 MSC NFKB2 JAG1 CCND1 PDLIM5 TRAF1 TNIP2 F3 TNFAIP2 RCAN1 ZFP36 TRIB1 NFKB1 EHD1 BIRC3

Column: pnas.2605741123.sd03.xlsx-HALLMARK_INTERFERON_GAMMA_RESPO-SYMBOL
Genes (163): IFIT1 ADAR NAMPT LATS2 TXNIP IFI30 BANK1 CASP8 VAMP5 HIF1A MT2A C1S FAS BST2 PNPT1 SLC25A28 PSMB2 IFI44 OGFR RSAD2 USP18 UBE2L6 AUTS2 RIPK2 RBCK1 SLAMF7 BTG1 TNFAIP6 CASP4 TRIM25 BATF2 OAS2 GPR18 TNFAIP2 RNF31 IFI35 B2M STAT1 TDRD7 PDE4B SOCS3 IL4R RNF213 CMTR1 IL15RA IFIT2 IRF9 PML PTPN2 TNFSF10 OAS3 JAK2 HERC6 ZNFX1 SPPL2A SRI ST3GAL5 PNP PSMA2 ITGB7 DHX58 UPP1 CASP7 NFKB1 IL2RB MX2 MTHFD2 VAMP8 CASP1 EIF2AK2 SOCS1 SECTM1 FGL2 HLA-A IL15 IL7 IFITM3 STAT4 RAPGEF6 EIF4E3 TNFAIP3 PTPN6 ARL4A CXCL10 SERPING1 ISG20 GCH1 TAPBP NMI C1R CIITA NUP93 IDO1 NFKBIA CDKN1A ICAM1 IL18BP IFIT3 BPGM RIPK1 SAMD9L PFKP CD38 PSMA3 STAT3 PARP12 PIM1 ISOC1 PSMB10 CD274 NOD1 SOD2 XCL1 LGALS3BP SP110 TRAFD1 OASL TRIM21 MX1 XAF1 IRF2 RTP4 CCL2 IRF8 HELZ2 CD74 IL6 LYSMD2 PELI1 MYD88 IRF1 CXCL11 CASP3 STAT2 IFI44L NCOA3 LAP3 PSME1 PTGS2 ARID5B PTPN1 ISG15 GBP4 HLA-B NLRC5 IFNAR2 PARP14 CFH FCGR1A IRF5 IFIH1 SSPN IFITM2 DDX60 PLSCR1 TOR1B MVP SAMHD1 TRIM14 PSME2 EPSTI1 APOL6 PLA2G4A

Column: pnas.2605741123.sd03.xlsx-HALLMARK_INTERFERON_ALPHA_RESPO-SYMBOL
Genes (86): NCOA7 ISG20 TRIM25 TRIM21 TRIM5 PARP9 GBP4 CXCL10 SLC25A28 UBE2L6 LGALS3BP BATF2 LAMP3 IFI44 OGFR CD47 SP110 IL7 CASP1 B2M HELZ2 MOV10 MVB12A IRF2 NUB1 EPSTI1 PLSCR1 OAS1 TXNIP ELF1 IFIT2 TDRD7 IFITM2 LPAR6 ISG15 CSF1 RIPK2 MX1 OASL PNPT1 IRF9 PSME1 RSAD2 RTP4 IFI44L IL4R ADAR BST2 IL15 SAMD9 PSMA3 IRF1 IFITM1 LAP3 USP18 EIF2AK2 TRIM14 HERC6 CXCL11 IFITM3 TRAFD1 NMI PARP12 PARP14 DHX58 STAT2 IFI35 SELL SAMD9L IFIH1 IFI30 TMEM140 CASP8 RNF31 UBA7 CMTR1 IFIT3 CCRL2 PSME2 C1S CNP PROCR GBP2 CD74 DDX60 HLA-C

Column: pnas.2605741123.sd03.xlsx-HALLMARK_INFLAMMATORY_RESPONSE-SYMBOL
Genes (157): EDN1 PTGIR CXCR6 ROS1 PTPRE GNAI3 IRF1 SPHK1 CDKN1A CCL20 PCDH7 TIMP1 SERPINE1 EBI3 SLC7A1 CCL17 SELL GP1BA PTAFR CYBB TNFSF15 SEMA4D ABCA1 ICOSLG IL6 TNFSF10 HBEGF IRAK2 ICAM1 GCH1 SLC11A2 TACR1 TAPBP ADORA2B NMI IL15 BTG2 LDLR RASGRP1 TNFAIP6 P2RX7 BDKRB1 PVR RHOG ITGB3 PSEN1 CCL2 VIP IL18 CCRL2 SLC1A2 IFNAR1 LCK CD55 LPAR1 CSF3R SLC31A2 IL18R1 MYC CXCL11 IL1B IL1R1 C3AR1 MET ADM NFKBIA RAF1 ITGA5 NFKB1 GPR132 LYN PLAUR GNA15 LIF EMP3 KCNMB2 EREG MSR1 NLRP3 CSF1 CXCL8 CCL22 CD82 STAB1 SLC7A2 NAMPT IL1A P2RX4 TLR3 MXD1 LAMP3 ADGRE1 NPFFR2 GPR183 ACVR2A IL18RAP AHR PDE4B HRH1 TLR1 F3 IL4R INHBA IFNGR2 SGMS2 CCR7 RIPK2 SLC31A1 HIF1A SLC4A4 GABBR1 PIK3R5 DCBLD2 IL15RA CD70 OLR1 ATP2A2 TPBG ATP2C1 MEFV PTGER4 ATP2B1 IL7R SRI ACVR1B IFITM1 KIF1B CXCL10 ADRM1 FZD5 IL2RB P2RY2 OSM RTP4 MARCO RNF144B OSMR C5AR1 BEST1 MMP14 KCNJ2 RELA TNFRSF1B RGS16 HAS2 CX3CL1 ITGB8 FFAR2 TNFRSF9 KLF6 EIF2AK2 BST2 ABI1 SCN1B CD14 AXL TNFSF9

Column: pnas.2605741123.sd03.xlsx-HALLMARK_KRAS_SIGNALING_UP-SYMBOL
Genes (155): LAPTM5 G0S2 GPRC5B ANKH PTPRR TSPAN7 ENG ATG10 HOXD11 EPB41L3 LCP1 PRDM1 CXCL10 IL7R USP12 PIGR KLF4 PRRX1 WDR33 SNAP25 NRP1 FCER1G MPZL2 ADAM17 AMMECR1 RGS16 RBM4 CPE EREG ETV1 MAP3K1 ITGBL1 SPON1 LAT2 F2RL1 ETV5 FLT4 SPRY2 ANO1 PLAUR CAB39L CBX8 MMD FUCA1 MTMR10 DOCK2 EVI5 GFPT2 ADGRA2 GLRX VWA5A CFH SDCCAG8 C3AR1 IL1B CTSS TSPAN13 ANGPTL4 ID2 CSF2 AVL9 SPP1 SCN1B ADAM8 PDCD1LG2 APOD GPNMB BMP2 ETV4 TSPAN1 HSD11B1 CLEC4A SCG5 TPH1 DCBLD2 IKZF1 SCG3 BTBD3 CBL PLVAP INHBA TNFRSF1B IL33 YRDC SPARCL1 EPHB2 PTCD2 AKT2 RABGAP1L SLPI MMP9 CXCR4 PLAT ZNF277 MAP7 GABRA3 BPGM USH1C MAFB KIF5C ETS1 ALDH1A2 IGFBP3 HBEGF PPP1R15A LIF CCL20 CCSER2 ITGA2 ALDH1A3 PTGS2 KCNN4 ADGRL4 STRN LY96 EMP1 IRF8 CD37 IL2RG TFPI BIRC3 HKDC1 CBR4 TNNT2 TRIB1 HDAC9 SEMA3B AKAP12 ABCB1 JUP NIN GALNT3 ANXA10 FBXO4 PTBP2 IGF2 PRKG2 CDADC1 ARG1 ST6GAL1 DUSP6 ZNF639 DNMBP MAP4K1 TOR1AIP2 TNFAIP3 ACE ITGB2 IL36R PLEK2 GNG11 TMEM158 PLAU TRAF1 PECAM1
